Gene lists read by software from the paper's tables and supplementary files (Rummagene). Names were converted to human gene symbols, whatever the organism studied; row order is not kept.

Genes (6): CPT1A, UXT, FABP3, FABP4, SIRT1, FASN
Column: KEPI_18_2135194.nxml--Gene
Caption: These regions were further associated with 380, 131, and 1,656,074 putative target genes, respectively (**Table 2**)  De novo motif discovery by HOMER in SIRT1-responsive H3K4ac regionsFXR2EGR1PRDM1PPRC1ERF2NKX3.1GFI1BRDS1LRF

Genes (7): ZFP36L2, PRDM1, GFI1B, PPRC1, NKX3-1, FXR2, EGR1
Column: KEPI_18_2135194.nxml--Name

Paper: PMC9980681
